Paper: PMC4020767
Source: Rummagene, which extracts columns of genes from supplementary tables. Genes are given as human symbols even where the study used another organism, and not in the table's order.

Column: pone.0097200.s001.pdf-0-SMG1
Caption: [12] and submitted the 7-mer miR-4728-3p IS as seed sequence. Among 104 predicted targets (**Table S1**)  List of predicted IS targets. (PDF)  Click here for additional data file
Genes (29): CNTNAP1, MRPL11, TNNI1, MEOX1, LTAP1, APLN, GBA2, IKZF2, OSM, RP1L1, IGF2, INPP5J, BCL11B, LOXL3, PDLIM2, MRFAP1L1, MPP2, MEX3A, RAG1, RAB11FIP1, GOSR1, SSR3, MYADM, DDX54, PPP2R5D, CRTC2, LEP, CSF1R, PURB

Column: pone.0097200.s001.pdf-1-SCRT2
Caption: [12] and submitted the 7-mer miR-4728-3p IS as seed sequence. Among 104 predicted targets (**Table S1**)  List of predicted IS targets. (PDF)  Click here for additional data file
Genes (32): SLC45A3, TERF2, SDC1, SEMA3E, MARK4, ESR1, ZNF629, TLR4, SLC30A8, DYRK1A, SUV39H1, KCNE3, SLC30A3, SLC39A10, TMEM132B, FZD4, ATRN, TNPO1, IMPDH1, SMURF1, SUSD1, NAV1, BTG1, GABRE, KRT76, PBX1, CALN1, ZNF24, USP1, SETX, CD28, ZNF592

Column: pone.0097200.s001.pdf-2-ARFIP2
Caption: [12] and submitted the 7-mer miR-4728-3p IS as seed sequence. Among 104 predicted targets (**Table S1**)  List of predicted IS targets. (PDF)  Click here for additional data file
Genes (32): SMYD3, SH3PXD2A, NPTXR, RC3H1, DENND1A, SLC5A12, SHANK2, NUTM1, MRFAP1, SRGAP3, PML, GATAD2B, SH3TC2, ITCH, SLC10A7, ANAPC16, EIF5A2, PIP4K2B, SNX27, LYRM1, FOXA1, CNNM3, PLAGL2, LIMD1, RECQL5, RAB6A, ELMO2, ORMDL3, BRK1, DDX3X, PLEKHH3, CALCR

Column: pone.0097200.s001.pdf-3-STK4
Caption: [12] and submitted the 7-mer miR-4728-3p IS as seed sequence. Among 104 predicted targets (**Table S1**)  List of predicted IS targets. (PDF)  Click here for additional data file
Genes (6): ZNF648, SYS1, XPO4, SYNGR1, TNFAIP1, ZDHHC16
